Paper: PMC9458733
Gene lists read by software from the paper's tables and supplementary files (Rummagene). Names were converted to human gene symbols, whatever the organism studied; row order is not kept.

Column: 41598_2022_Article_19670.nxml--Unnamed_0
Caption: SMS, NOS2, and OTC mRNA levels were significantly different among the three groups (Table **4**)  Relative mRNA expression levels of metabolism enzymesASLNOS2ASS1OTCARG1AZIN1OAZ1OAZ2OAZ3ODC1SMS
Genes (11): ARG1 OTC NOS2 OAZ1 ASL SMS AZIN1 OAZ3 OAZ2 ODC1 ASS1
